Paper: PMC11142735
Gene lists read by software from the paper's tables and supplementary files (Rummagene). Names were converted to human gene symbols, whatever the organism studied; row order is not kept.

Column: jci-134-170809-s113.pdf-9-Genes
Genes (11): BRCA1, E2F1, EP300, ESR1, HPCAL4, KLK3, MT-CYB, MT-ND1, PGR, PUM1, TBP

Column: jci-134-170809-s117.xlsx-E2_vs_Ctl-Unnamed_0
Genes (665): A1CF, AADAT, AARD, ABCA1, ABCC1, ABCC4, ABCG1, ABCG2, ABRAXAS1, ACKR3, ACP4, ACRBP, ACSL3, ACSL5, ADA2, ADAM19, ADAMTS7, ADAMTS8, ADD3, ADH1C, ADM, ADRA2A, AFF3, AGPAT4, AGTR1, AKAP3, AKR1C3, ALCAM, ALOX5, ALS2CL, AMIGO2, ANGPTL2, ANGPTL3, ANKRD31, ANO6, AOX1, APELA, AR, ARHGAP20, ARTN, ASB4, ASB9, ASRGL1, ATAD2, ATG16L2, ATP10A, ATP2B2, ATP6V0A2, AUNIP, AZGP1, B3GALT5, BAMBI, BASP1, BBS9, BCHE, BDH2, BHLHA15, BHLHE41, BLM, BMERB1, BMF, BMP2, BMPR1B, BMX, BOC, BRCA1, BTBD8, C16orf89, C17orf107, C18orf54, C19orf73, C1GALT1C1L, C1orf159, C1orf87, C22orf42, CA10, CA4, CA8, CACNA2D3, CACNG4, CADPS, CALCOCO1, CAMK2N1, CAPN13, CATSPERG, CCDC141, CCDC158, CCDC171, CCDC191, CCDC3, CCDC74A, CCNE2, CD109, CD83, CDC14A, CDC45, CDC6, CDC7, CDCA7L, CDH17, CDH2, CDH3, CDKL2, CDKN2B, CDT1, CENPM, CENPN, CEP126, CEP15, CERK, CES3, CFAP69, CHPT1, CHRNA2, CIP2A, CKB, CLCN2, CLIC5, CLIP3, CLSPN, CLTCL1, CMC2, CNIH2, CNKSR2, CNTNAP1, COL17A1, COL26A1, COL4A4, COL6A1, CREG2, CRELD2, CRHR1, CSF1, CSGALNACT1, CSMD2, CSRNP3, CTSS, CTXN1, CTXND1, CUX2, CXXC4, CYB561A3, CYB5A, CYBRD1, CYCS, CYP1B1, CYP4F22, DAB2, DACT2, DBI, DCHS2, DCXR, DDC, DDIAS, DERL2, DFFB, DHCR24, DHRS7B, DIPK2A, DNA2, DNAH8, DOCK10, DPP4, DRD2, DTL, DUSP1, DUSP18, DUSP5, DUSP6, DYTN, E2F1, E2F2, EAF2, EBP, EFCAB12, EGLN3, ELOVL6, EMP1, ENDOD1, ENTREP1, EPHA5, ERCC5, ERG, EVX1, EXO1, F12, FADS1, FAM110C, FAM111B, FAM135B, FAM228B, FAM47E-STBD1, FANCA, FBN2, FBXW10, FCHSD1, FEN1, FGD4, FGFR3, FHL1, FKBP5, FLT1, FMO5, FN1, FNDC4, FOLH1, FOSL2, FOXQ1, FRAS1, FRMPD1, FSIP2, FYN, FZD5, FZD7, FZD8, FZD9, GAD1, GALE, GALNT3, GALNT6, GALR1, GAS7, GCH1, GDF11, GHR, GIMAP2, GINS2, GINS4, GLB1L3, GLI3, GLIPR1, GLIPR2, GNB4, GNG2, GPAT3, GPC3, GPC4, GPR137C, GPR149, GPR85, GPRC5B, GRAMD1C, GRB10, GREB1, GREM1, GREM2, GRHL3, GRIA2, GRIN3A, GRM4, H2AC11, H2AC6, H4C14, HDAC9, HEG1, HEPACAM2, HES1, HES2, HES4, HGF, HLA-DMB, HMGCR, HMGCS1, HOMER2, HOPX, HPGD, HS3ST3B1, IDI1, IER5, IFI27L2, IFIT3, IGF1R, IGFBP3, IGFBP5, IHH, IKZF2, IL12B, IL1RN, IL2RG, IL6ST, INHBA, INPP4B, INSIG1, INSM2, INSYN2A, IQGAP2, IQSEC3, IRF6, ISX, ITGA9, ITGB2, ITGB4, ITGB8, ITM2A, KCNG3, KCNJ3, KCNJ5, KCNK13, KCTD7, KIAA1210, KIF22, KIF24, KLC3, KLF12, KLK2, KLK3, KLK4, KNSTRN, KRT20, KSR1, LAMC1, LASP1, LAT2, LCK, LDLR, LDLRAD1, LDLRAD4, LEPR, LHX9, LIPG, LMNB1, LMO4, LOX, LPAR3, LPXN, LRATD1, LRMDA, LRRC2, LRRC20, LRRC26, LRRC31, LRRC63, LRRC7, LRRCC1, LRRIQ1, LRRN1, LRRTM3, LRRTM4, LTBP1, LTF, LUC7L, LUM, LURAP1L, MAN1A1, MAP3K6, MATN2, MB21D2, MBNL2, MBOAT1, MBOAT2, MCCC2, MCM10, MCM4, MCM5, MCM7, MECOM, MED12L, MEIS3, MET, MGP, MINAR1, MISP, MMP1, MMP10, MPC2, MPV17L2, MR1, MS4A8, MSMO1, MSRB3, MVK, MVP, MYBL2, MYBPC1, MYH10, MYH13, MYO1E, MYOF, N4BP2L1, NAALAD2, NANOS1, NAP1L3, NATD1, NAV2, NCAM1, NCAM2, NCAPD3, NCAPH, NDUFAF5, NEB, NEFH, NEK3, NEK5, NEURL3, NFKBID, NGFR, NIPSNAP3B, NKX6-1, NNAT, NOD2, NOX5, NPAS2, NPHP4, NPR3, NPY, NPY4R, NR3C1, NR4A2, NR5A2, NRIP3, NRXN1, NTRK2, NUDT7, NUF2, NYAP1, OLFM4, OPRK1, OR2A7, ORC1, ORC6, ORM2, OTUD1, OTUD7A, PAG1, PASK, PCDH8, PCED1B, PDLIM4, PEAK1, PFKFB2, PGAP6, PGCKA1, PGLYRP2, PGM2L1, PGM5, PGP, PHGR1, PHLDA1, PIK3AP1, PIWIL4, PKIB, PLA2R1, PLAGL1, PLEKHA2, PLEKHF1, PLEKHH2, PLP1, PLPPR4, PLSCR4, PLXNC1, PMEPA1, POC1B, POF1B, POLA2, POU5F1B, PPARGC1B, PPFIA2, PPM1E, PPM1H, PPM1L, PPP2R5A, PRDM1, PREX1, PRKN, PRR16, PRRT2, PTGER2, PTGER4, PTGS1, PTPRB, PYCR3, PYGL, QSOX1, RAB31, RAB3B, RAD51, RAD51AP1, RAD54L, RAP2B, RASGRF2, RASGRP3, RASIP1, RASSF10, RBM24, REEP1, REG4, RELL2, RELN, RELT, RFPL2, RFX6, RGMA, RHAG, RHCE, RHOJ, RNF128, RNFT1, ROS1, S100A6, SALL4, SAMD9, SAMD9L, SATB1, SCD, SCGB1D2, SCGN, SCNN1B, SCNN1G, SCUBE2, SDC1, SDC4, SDF2L1, SDK1, SDR9C7, SEC11C, SEC14L2, SELENBP1, SEMA3C, SEMA3E, SERPINA11, SERPINE2, SERPINI1, SERTAD4, SESN1, SH3BP5, SHC4, SHH, SLC12A6, SLC15A2, SLC17A4, SLC22A3, SLC26A2, SLC26A4, SLC2A12, SLC2A3, SLC2A5, SLC36A1, SLC38A4, SLC39A10, SLC3A1, SLC43A1, SLC45A3, SLC5A4, SLC6A4, SLC7A14, SLCO4A1, SLITRK6, SLPI, SMIM28, SMOC2, SNAI2, SNX32, SOX30, SOX6, SPATA17, SPINK8, SPOCK1, SPOCK2, SPOCK3, SPRY4, SPTLC3, SQLE, SREBF1, SRGAP2, SRGAP2B, SSBP2, ST3GAL6, ST8SIA5, STARD4, STEAP1, STEAP1B, STEAP4, STK39, STON1, SULT2B1, SUSD5, SUV39H2, SVIL, SVOPL, SYNE3, SYNPO2, SYTL2, SYTL5, TAFA4, TAL2, TBX15, TCAF2, TCP11L2, TENT5A, TESC, TFF1, TG, TGFB2, THSD7A, TIAM2, TK1, TMBIM1, TMCC3, TMEFF2, TMEM116, TMEM121B, TMEM131L, TMEM141, TMEM265, TMEM45A, TMEM91, TMPRSS11F, TMPRSS2, TNFAIP8, TNFRSF11A, TNFSF15, TP53I3, TPD52, TRAF5, TRIB1, TRIB2, TRIM49, TRPA1, TRPM8, TSACC, TSPAN12, TSPAN14, TSPAN8, TTLL7, TUBA3D, TUBB4B, TUBG1, TUNAR, TYMS, UAP1, UBE2QL1, UBE2T, UGT2B15, UGT2B17, UHRF1, UNC5C, UPK3A, VASH2, VAV3, VLDLR, VPS26B, VWF, WDR76, WIPI1, WNK4, WNT2B, WNT5A, WWTR1, YPEL3, ZBTB16, ZBTB8B, ZDHHC14, ZFP36L2, ZIC5, ZNF334, ZNF345, ZNF367, ZNF516, ZNF615, ZNF761, ZNF765, ZNF846, ZSCAN23, ZSWIM9, ZYG11A
